Source: Rummagene, which extracts columns of genes from supplementary tables. Genes are given as human symbols even where the study used another organism, and not in the table's order.

Genes (28): C1orf35 CRYL1 CSNK1E ANXA6 AOX1 EIF4H IFITM1 SORD PALLD NASP SERINC2 XRCC1 AP3S2 CTTN MRPS35 F2RL1 RSRC1 VPS26A NUCKS1 FARS2 KRT8 ACTR3 PON1 IRS4 CALD1 HSP90AB1 CERS2 PRDX6
Column: 1471-2164-10-190.nxml--Gene_ID
Caption: cumulative misregulation after serial rounds of chromatin transfer are presented on Tables 6 and **7**  Genes with putative cummulative upegulation in blastocysts obtained after serial rounds of chromatin tranferNDUFS2VIL2PALLDLOC404108WARSGNAI2GOLGA7Znf313CHMP1BMtch2FBXO9MUTLTB4DHAP3S2C20orf13CASTLEC2ZDHHC16ADAMTSL4LAMP1CGI-119ADRB3MYH10TKDP1UPK3BISG15MTHFRPRNPIPGNAS1ZNF325

Genes (26): GNAI2 GOLGA7 ZNF12 TMBIM4 TASP1 LAMP1 ADRB3 ERI3 ADGRL1 CHMP1B ADAMTSL4 PTGR1 MMUT NDUFS2 ZDHHC16 GNAS PALLD WARS1 CAST UPK3B FBXO9 AP3S2 MTHFR MYH10 ISG15 EZR
Column: 1471-2164-10-190.nxml--Gene_Symbol

Paper: PMC2695822
